Gene lists read by software from the paper's tables and supplementary files (Rummagene). Names were converted to human gene symbols, whatever the organism studied; row order is not kept.

Genes (10): CCR5, CSF1R, ITGAM, ITGAX, LCP2, PTPRC, SPI1, TLR2, TNF, TYROBP
Column: 12920_2023_Article_1533.nxml--Hub_gene
Caption: DEGs. We used the LASSO logistic regression algorithm to screen the diagnostic markers from 44**3**  the regression coefficients of LASSO Cox regression analysisCOL1A1TNFCX3CR1STAB1IBSPFOSBDKFZp451A211ABCA8PI16SERPINA3TC2NDUSP26CCRL1CDH19C13orf33XLOC_l2_013193HSPB7

Genes (14): ABCA8, CDH19, COL1A1, CX3CR1, DUSP26, FOSB, HSPB7, IBSP, MEDAG, PI16, SERPINA3, STAB1, TC2N, TNF
Column: 12920_2023_Article_1533.nxml--GENE_NAMES

Paper: PMC10183119
